Source: Rummagene, which extracts columns of genes from supplementary tables. Genes are given as human symbols even where the study used another organism, and not in the table's order.

Genes (258): A4GNT ABCA8 ADAMTS14 ADAT1 ADGRA1 ALKBH7 ANKMY1 ANO8 AP5Z1 APBA3 ARAP1 ARHGAP44 ARHGEF17 ARID4B ART1 ART5 ATAD3B ATG16L2 ATP2B4 ATP8B4 B4GALNT4 BRD4 BRD9 BTN2A2 C4BPB CAMK1G CAMK2A CAPN12 CARS2 CCDC191 CCNL1 CCZ1 CD109 CDH23 CENPC CEP85 CHEK2 CISD2 CIT CLCN7 CLEC18C CLMN CNGB1 CNNM2 CNPPD1 CNTRL COL4A2 COL4A3 COL9A1 COX18 CPLANE2 CPN1 CRCP CROCC2 CYP4A22 DBNDD1 DDX11 DDX42 DDX60L DENND10 DEPDC5 DMBT1 DNAH14 DNAH7 DNAJB7 DOCK9 DPP4 DSPP ERO1B EYA4 FAM107A FAM25C FAM78B FBH1 FCRL2 FOXN2 FTSJ3 FYTTD1 GAN GNB4 GOLGA8S GPT GTF2F1 GTPBP3 HACL2 HSCB HSD11B1L IDI1 ITGB4 ITGB5 ITIH2 ITPKB KALRN KCNJ12 KCNN2 KCNQ3 KCNT2 KIAA1671 KLHL7 KLK10 KLKB1 KMT2C KRTAP10-2 LAMB3 LMBRD1 LRWD1 LYSMD1 MALRD1 MAP3K10 MARS2 MASP1 MCCC2 MFSD6L MICOS13 MIER3 MINAR1 MMP26 MMS19 MRC2 MRPL33 MRPL54 MSL3 MTFR2 MYBPC1 MYH10 MYO5B MYSM1 NAXD NDST2 NDUFS7 NEK7 NFU1 NOL9 NPR1 NSRP1 NT5DC2 NUMA1 NUP42 NUP98 NVL OR51G1 OR51G2 OR5H15 OR6B3 PALLD PARP1 PATJ PCIF1 PDCL3 PDE3A PDE4DIP PDS5B PFKP PIEZO2 PIK3R6 PIP5K1A PKDREJ PLAUR PLEKHA6 PLXND1 PNPLA3 POLA1 POLR1E POLR2J PPP1R42 PRR21 PSMC5 PSPN PSTPIP1 PTPRA PYROXD1 QTRT2 RAB29 RALGPS2 RASA4B RBM20 RBMS3 RECQL RECQL4 RELN RETREG2 RGPD4 RGS2 RNF7 ROR2 RPL36 RPSA RSPH10B SCGB1D1 SCNM1 SH3BGRL3 SIRT5 SLC19A1 SLC25A45 SLC27A6 SLC33A2 SLC6A7 SLC9B1 SLCO1B3 SLCO2A1 SMARCD2 SNAP29 SNX18 SORL1 SPC24 SQLE SSTR3 ST13 STAB1 STK26 STPG1 STXBP6 SULF1 SULT1C4 SVEP1 SYDE1 SYN2 TECPR1 TFAP2B TMOD4 TNIK TNNT2 TP53BP1 TRDMT1 TRIM23 TRIM55 TRMT1L TRMT61A TRPC1 TSPEAR TTC21A TTC9B TTN UBR4 UBXN11 UNC13C UPF1 USP35 USP36 USP37 USP43 VIL1 VPS16 VPS72 WT1 XPNPEP3 YME1L1 ZMIZ1 ZMYM3 ZNF335 ZNF33B ZNF587 ZNF592 ZNF814 ZP1 ZSCAN5B ZSWIM8 ZXDC
Column: 2021_279957_ARRIBAS_TABS4_SUPPL.xlsx-VL51_IDE-RES_1_SNV-SYMBOL; 2021_279957_ARRIBAS_TABS4_SUPPL.xlsx-VL51_IDE-RES_1_SNV-HGNC_ID

Genes (257): A4GNT ABCA8 ADAMTS14 ADAT1 ADGRA1 ALKBH7 ANKMY1 ANO8 AP5Z1 APBA3 ARAP1 ARHGAP44 ARHGEF17 ARID4B ART1 ART5 ATAD3B ATG16L2 ATP2B4 ATP8B4 B4GALNT4 BRD4 BRD9 BTN2A2 C4BPB CAMK1G CAMK2A CAPN12 CARS2 CCDC191 CCNL1 CCZ1 CD109 CDH23 CENPC CEP85 CHEK2 CISD2 CIT CLCN7 CLEC18C CLMN CNGB1 CNNM2 CNPPD1 CNTRL COL4A2 COL4A3 COL9A1 COX18 CPLANE2 CPN1 CRCP CROCC2 CYP4A22 DBNDD1 DDX11 DDX42 DDX60L DENND10 DEPDC5 DMBT1 DNAH14 DNAH7 DNAJB7 DOCK9 DPP4 DSPP ERO1B EYA4 FAM107A FAM25C FAM78B FBH1 FCRL2 FOXN2 FTSJ3 FYTTD1 GAN GNB4 GOLGA8S GPT GTF2F1 GTPBP3 HACL2 HSCB HSD11B1L IDI1 ITGB4 ITGB5 ITIH2 ITPKB KALRN KCNJ12 KCNN2 KCNQ3 KCNT2 KIAA1671 KLHL7 KLK10 KLKB1 KMT2C KRTAP10-2 LAMB3 LMBRD1 LRWD1 LYSMD1 MALRD1 MAP3K10 MARS2 MASP1 MCCC2 MFSD6L MICOS13 MIER3 MINAR1 MMP26 MMS19 MRC2 MRPL33 MRPL54 MSL3 MTFR2 MYBPC1 MYH10 MYO5B MYSM1 NAXD NDST2 NDUFS7 NEK7 NFU1 NOL9 NPR1 NSRP1 NT5DC2 NUMA1 NUP42 NUP98 NVL OR51G1 OR51G2 OR5H15 OR6B3 PALLD PARP1 PATJ PCIF1 PDCL3 PDE3A PDE4DIP PDS5B PFKP PIEZO2 PIK3R6 PIP5K1A PKDREJ PLAUR PLEKHA6 PLXND1 PNPLA3 POLA1 POLR1E POLR2J PPP1R42 PSMC5 PSPN PSTPIP1 PTPRA PYROXD1 QTRT2 RAB29 RALGPS2 RASA4B RBM20 RBMS3 RECQL RECQL4 RELN RETREG2 RGPD4 RGS2 RNF7 ROR2 RPL36 RPSA RSPH10B SCGB1D1 SH3BGRL3 SIRT5 SLC19A1 SLC25A45 SLC27A6 SLC33A2 SLC6A7 SLC9B1 SLCO1B3 SLCO1B3-SLCO1B7 SLCO2A1 SMARCD2 SNAP29 SNX18 SORL1 SPC24 SQLE SSTR3 ST13 STAB1 STK26 STPG1 STXBP6 SULF1 SULT1C4 SVEP1 SYDE1 SYN2 TECPR1 TFAP2B TMOD4 TNIK TNNT2 TP53BP1 TRDMT1 TRIM23 TRIM55 TRMT1L TRMT61A TRPC1 TSPEAR TTC21A TTC9B TTN UBR4 UBXN11 UNC13C UPF1 USP35 USP36 USP37 USP43 VIL1 VPS16 VPS72 WT1 XPNPEP3 YME1L1 ZMIZ1 ZMYM3 ZNF335 ZNF33B ZNF587 ZNF592 ZNF814 ZP1 ZSCAN5B ZSWIM8 ZXDC
Column: 2021_279957_ARRIBAS_TABS4_SUPPL.xlsx-VL51_IDE-RES_1_SNV-Gene

Genes (227): ALAS2 ANKRD10 ANKRD26 AP5Z1 APEX2 ARAP1 ARFGAP2 ART1 ART5 ATP8B4 ATRNL1 BDKRB2 BEST2 C1orf87 CACNA2D2 CALN1 CAPN9 CCDC88B CCL7 CD109 CD164L2 CD6 CDH9 CDK11B CENPC CHD5 CHRNA9 CIT CLCN7 CLMN CNTRL COL4A3 COL9A1 COPG1 CPEB3 CPLANE2 CR1L CREB3 CROCC2 CSTPP1 CXXC5 CYB561D2 DEPTOR DMBT1 DNAH14 DNAJC10 DPM1 DPP4 DRICH1 DSPP DUX4 ERO1B EXD2 EXTL3 FAM107A FAT3 FBH1 FBLN2 FBXW8 FCN3 FLG2 FOXP2 FSHB FZD4 GAL3ST3 GAL3ST4 GAN GBA2 GRAP GRIA4 HAUS1 HBE1 HBG2 HMCN2 HMGB1 IDH3B IGL IGLL1 INCENP ITGA1 ITGAE ITGBL1 ITPKB KALRN KCNQ3 KIAA0319L KIF21B KLHL42 KLHL7 LAMA5 LAMTOR4 LEPR LRRK2 LTBP4 MAB21L1 MAPKBP1 MCCC2 MDGA2 MICU3 MMP23B MMP26 MOCS3 MRPL33 MYO5B MYO6 MYOF MYRF MYSM1 NANOG NBAS NBEA NCAPD2 NDST2 NFATC2 NOP56 NRP1 NUP210 NUP42 NUP98 OR51G1 OR51G2 OR52L1 OR7A10 PAPPA2 PARG PARP1 PAX8 PCDHGA1 PCDHGA10 PCDHGA11 PCDHGA12 PCDHGA2 PCDHGA3 PCDHGA4 PCDHGA5 PCDHGA6 PCDHGA7 PCDHGA8 PCDHGA9 PCDHGB1 PCDHGB2 PCDHGB3 PCDHGB4 PCDHGB5 PCDHGB6 PCDHGB7 PCLO PCNX1 PDE3A PELP1 PFKP PIK3C2B PLPPR2 POLR1E PRAMEF4 PRSS23 PTGER2 RALGAPA1 RBMS3 RELN RFX7 RGS2 RHEX RP1 RPL31 RPRD2 RPS6KA4 RSPO4 RYR1 RYR3 SCOC SEC16B SELENOI SFTPD SHOX2 SHROOM2 SKIL SLAIN2 SLC14A2 SLC5A10 SLC6A18 SLC6A19 SLCO2A1 SNRNP200 SOD2 SPACA6 SPINK9 SSTR3 SSX3 STPG1 SULF1 TBC1D8 TENM2 TEX15 TMEM258 TMSB15A TNFRSF8 TNNT2 TNRC6C TOP2B TP73 TPST2 TRAF5 TRAPPC14 TRIM23 TRIM67 TRMT1L TRMT61A TRPC1 TSC22D2 TSPEAR TTN TUBAL3 TYW1 UBAP2 UBQLN3 UTP14A VPS18 WDFY3 WDR87 XPO6 ZAN ZBED6 ZC3H11A ZNF208 ZNF789 ZSWIM8
Column: 2021_279957_ARRIBAS_TABS4_SUPPL.xlsx-VL51_IDE-RES_2_SNV-SYMBOL

Genes (225): ALAS2 ANKRD10 ANKRD26 AP5Z1 APEX2 ARAP1 ARFGAP2 ART1 ART5 ATP8B4 ATRNL1 BDKRB2 BEST2 C1orf87 CACNA2D2 CALN1 CAPN9 CCDC88B CCL7 CD109 CD164L2 CD6 CDH9 CDK11B CENPC CHD5 CHRNA9 CIT CLCN7 CLMN CNTRL COL4A3 COL9A1 COPG1 CPEB3 CPLANE2 CR1L CREB3 CROCC2 CSTPP1 CXXC5 DEPTOR DMBT1 DNAH14 DNAJC10 DPM1 DPP4 DRICH1 DSPP DUX4 ERO1B EXD2 EXTL3 FAM107A FAT3 FBH1 FBLN2 FBXW8 FCN3 FLG2 FOXP2 FSHB FZD4 GAL3ST3 GAL3ST4 GAN GBA2 GRAP GRIA4 HAUS1 HBE1 HBG2 HMCN2 HMGB1 IDH3B IGLL1 INCENP ITGA1 ITGAE ITGBL1 ITPKB KALRN KCNQ3 KIAA0319L KIF21B KLHL42 KLHL7 LAMA5 LAMTOR4 LEPR LRRK2 LTBP4 MAB21L1 MAPKBP1 MCCC2 MDGA2 MICU3 MMP23B MMP26 MOCS3 MRPL33 MYO5B MYO6 MYOF MYRF MYSM1 NANOG NBAS NBEA NCAPD2 NDST2 NFATC2 NOP56 NRP1 NUP210 NUP42 NUP98 OR51B5 OR51G1 OR51G2 OR52L1 OR7A10 PAPPA2 PARG PARP1 PAX8 PCDHGA1 PCDHGA10 PCDHGA11 PCDHGA12 PCDHGA2 PCDHGA3 PCDHGA4 PCDHGA5 PCDHGA6 PCDHGA7 PCDHGA8 PCDHGA9 PCDHGB1 PCDHGB2 PCDHGB3 PCDHGB4 PCDHGB5 PCDHGB6 PCDHGB7 PCLO PCNX1 PDE3A PELP1 PFKP PIK3C2B PLPPR2 POLR1E PRAMEF4 PRSS23 PTGER2 RALGAPA1 RBMS3 RELN RFX7 RGS2 RHEX RP1 RPL31 RPRD2 RPS6KA4 RSPO4 RYR1 RYR3 SCOC SEC16B SELENOI SFTPD SHOX2 SHROOM2 SKIL SLAIN2 SLC14A2 SLC5A10 SLC6A18 SLC6A19 SLCO2A1 SNRNP200 SPACA6 SPINK9 SSTR3 SSX3 STPG1 SULF1 TBC1D8 TENM2 TEX15 TMEM258 TMSB15A TNFRSF8 TNNT2 TNRC6C TOP2B TP73 TPST2 TRAF5 TRAPPC14 TRIM23 TRIM67 TRMT1L TRMT61A TRPC1 TSC22D2 TSPEAR TTN TUBAL3 TYW1 UBAP2 UBQLN3 UTP14A VPS18 WDFY3 WDR87 XPO6 ZAN ZBED6 ZC3H11A ZNF208 ZNF789 ZSWIM8
Column: 2021_279957_ARRIBAS_TABS4_SUPPL.xlsx-VL51_IDE-RES_2_SNV-Gene

Genes (226): ALAS2 ANKRD10 ANKRD26 AP5Z1 APEX2 ARAP1 ARFGAP2 ART1 ART5 ATP8B4 ATRNL1 BDKRB2 BEST2 C1orf87 CACNA2D2 CALN1 CAPN9 CCDC88B CCL7 CD109 CD164L2 CD6 CDH9 CDK11B CENPC CHD5 CHRNA9 CIT CLCN7 CLMN CNTRL COL4A3 COL9A1 COPG1 CPEB3 CPLANE2 CR1L CREB3 CROCC2 CSTPP1 CXXC5 CYB561D2 DEPTOR DMBT1 DNAH14 DNAJC10 DPM1 DPP4 DRICH1 DSPP DUX4 ERO1B EXD2 EXTL3 FAM107A FAT3 FBH1 FBLN2 FBXW8 FCN3 FLG2 FOXP2 FSHB FZD4 GAL3ST3 GAL3ST4 GAN GBA2 GRAP GRIA4 HAUS1 HBE1 HBG2 HMCN2 HMGB1 IDH3B IGLL1 INCENP ITGA1 ITGAE ITGBL1 ITPKB KALRN KCNQ3 KIAA0319L KIF21B KLHL42 KLHL7 LAMA5 LAMTOR4 LEPR LRRK2 LTBP4 MAB21L1 MAPKBP1 MCCC2 MDGA2 MICU3 MMP23B MMP26 MOCS3 MRPL33 MYO5B MYO6 MYOF MYRF MYSM1 NANOG NBAS NBEA NCAPD2 NDST2 NFATC2 NOP56 NRP1 NUP210 NUP42 NUP98 OR51G1 OR51G2 OR52L1 OR7A10 PAPPA2 PARG PARP1 PAX8 PCDHGA1 PCDHGA10 PCDHGA11 PCDHGA12 PCDHGA2 PCDHGA3 PCDHGA4 PCDHGA5 PCDHGA6 PCDHGA7 PCDHGA8 PCDHGA9 PCDHGB1 PCDHGB2 PCDHGB3 PCDHGB4 PCDHGB5 PCDHGB6 PCDHGB7 PCLO PCNX1 PDE3A PELP1 PFKP PIK3C2B PLPPR2 POLR1E PRAMEF4 PRSS23 PTGER2 RALGAPA1 RBMS3 RELN RFX7 RGS2 RHEX RP1 RPL31 RPRD2 RPS6KA4 RSPO4 RYR1 RYR3 SCOC SEC16B SELENOI SFTPD SHOX2 SHROOM2 SKIL SLAIN2 SLC14A2 SLC5A10 SLC6A18 SLC6A19 SLCO2A1 SNRNP200 SOD2 SPACA6 SPINK9 SSTR3 SSX3 STPG1 SULF1 TBC1D8 TENM2 TEX15 TMEM258 TMSB15A TNFRSF8 TNNT2 TNRC6C TOP2B TP73 TPST2 TRAF5 TRAPPC14 TRIM23 TRIM67 TRMT1L TRMT61A TRPC1 TSC22D2 TSPEAR TTN TUBAL3 TYW1 UBAP2 UBQLN3 UTP14A VPS18 WDFY3 WDR87 XPO6 ZAN ZBED6 ZC3H11A ZNF208 ZNF789 ZSWIM8
Column: 2021_279957_ARRIBAS_TABS4_SUPPL.xlsx-VL51_IDE-RES_2_SNV-HGNC_ID

Paper: PMC9614536
